Paper: PMC7354992
Gene lists read by software from the paper's tables and supplementary files (Rummagene). Names were converted to human gene symbols, whatever the organism studied; row order is not kept.

Column: 41419_2020_2730_MOESM3_ESM.docx-0-Symbol
Caption: regulated by echinatin (fold change ≥4), including 105 upregulations and 583 downregulations (Supplementary Table **S1**)  Supplementary Table S1
Genes (604): REN, ITGB1BP2, VTCN1, CRYAB, CCL28, SP5, KHDRBS3, PDGFD, NKX2-5, FREM1, ADAMTS3, GPRASP2, PTN, RIBC2, NOMO3, RASSF10, DEPTOR, FBN2, KRT33A, SOWAHA, NRL, PTPRZ1, C1orf105, KRTAP3-1, AKR1C3, EBF4, LGALS9, ATP12A, TRIM22, IL6, JMJD7-PLA2G4B, IL38, MUC2, MGP, RTP4, ARPC4-TTLL3, GSG1, NECAB2, CTNND2, AKR1C2, PTGDR2, LYPD1, FOXO6, PIEZO2, PLIN4, BCO1, C4B, PFN4, ANKRD20A1, LGALS9B, ABCC6, SMTNL2, FXYD7, TNFRSF14, GNG7, CYP4Z1, LHFPL5, PTPN20, VAV3, PLA2G7, GGT5, LTA, GMPR, BOC, GCLC, SLC16A6, TRIB2, NPIPA3, CEMIP, SULT1E1, GRM8, MYO18A, PCSK1, TACR1, EDARADD, RSPO3, C3, KRT2, WNT3A, ADAMTS7, OSGIN1, HESX1, SEMA3B, ZNF117, TNC, PDE6B, TNNC1, PEAR1, KIAA1755, ANKRD30B, AKR1B10, MANSC4, ARHGAP6, FAM47E, HOXB2, ADAM28, GZMM, OSR1, H4C14, SV2A, H2AC13, ZNF528, AQP5, EPHA3, HSD17B3, SULT1A2, ACOX2, PRTN3, FGFBP3, SLC27A3, GRAMD2A, CARNS1, CD7, EDA2R, NYAP1, GPX3, PIGR, CFH, PROX2, MYLK3, HOXD10, ELF5, WSCD1, ZNF540, PABPC4L, ENHO, TP53AIP1, NR2E3, PGBDF, TDRD6, MX1, URGCP-MRPS24, ABCB5, STC1, DSG1, KLF1, IGDCC3, KLRC4-KLRK1, TMEM270, GGT6, PCDHB2, CSAG1, CYP4B1, HEATR4, TSNAXIP1, ZBTB7C, KCNJ4, POU2AF3, MAP6, ARHGEF19, NKX3-2, PHETA2, ENOX1, QDPR, DUOX1, SLC30A2, NIBAN3, CXCL3, BCL11A, MYLK2, SCUBE3, ZNF280A, MAOA, IGSF10, HMCN2, H4C15, KLHL35, HAS2, PNCK, KCNE5, PSPN, ARHGEF25, CCR3, HYAL1, CLEC1A, CHI3L2, CATSPERZ, MESP1, GUCY1A1, C6orf52, RAB33A, OPRL1, NR0B1, PLA2G4D, LPAR6, CHRNA9, NNMT, ENG, NPW, LDB3, LDLRAD2, CLUL1, CYP4F11, SLC15A1, NOS2, BIN2, KCNE2, MAP2K6, MYCN, ZNF467, DQX1, SLCO4C1, CAPN3, CCDC152, AMIGO1, SLC6A14, DRC7, TVP23A, RAB41, ROPN1B, CD72, NEU4, STRC, CYP3A5, EFHD1, GPR65, KLRC1, PLCD1, IL10, PRODH, DNASE1L3, INSYN1, NYNRIN, BCHE, PCDHB13, MEOX1, XAF1, ZFHX2, SOX2, PJVK, IFIT1B, PALMD, CFAP144, TCN1, MB, CYP4X1, CEP295NL, INHBA, FAM167B, ANK1, SLC9A9, SIDT1, CAPSL, SLC2A3, PCP2, NEU2, CYP1A1, EFCAB5, SLC23A1, FAM110D, USH1G, SPATA1, LY6D, TMED7-TICAM2, KRT23, TPRG1, KLRC4, KCNAB3, HS6ST3, UCP2, CXCL2, OLAH, EMID1, ZNF703, GRM2, LOC391322, PLEKHS1, RASSF4, LMO1, KRT32, SOSTDC1, NCF1, SRXN1, PNMT, SPTSSB, TLCD3B, SH2D6, SLC16A9, PCDHGA11, CYP4F3, MZB1, CIB3, KRT78, PRR4, DLX5, DISC1, KLHL41, CYP21A2, SPX, CALML6, CPA5, SLC22A1, SSC5D, EVX1, CARD16, KCNB1, TGM4, HMCN1, GALNT15, CRISP3, GCLM, SNCG, SOX4, PRRT4, POPDC2, KRT5, PRICKLE2, HHLA2, TM4SF18, PTGS2, MYCBPAP, TMC2, ST8SIA5, CNGA1, HKDC1, KCNQ1, BDH2, INSC, AKR1C1, ITIH4, PLAAT4, CLCA2, VIT, SPATA4, IFITM3, SLAMF7, NFATC3, GAS1, KRT13, LRP1B, LCE1F, EGR2, AGR3, CRTAM, TCP11, FREM2, ADAMTS14, SAXO1, LRG1, FLT3LG, CEL, PYY, CLPSL2, EFHC2, CFAP96, ARHGAP25, PGAM2, RFPL4A, FTCD, TTLL10, FN1, SLC22A14, RFPL4B, PHOSPHO2-KLHL23, NKX1-2, QPRT, ENO3, ACRV1, ACER1, SLC12A5, PCDHA2, CMTM2, HOXD1, EN2, RGPD5, LTC4S, PPP2R2B, TGM2, PALM3, SPRR3, NAALADL2, LOXL1, VILL, NREP, ANKRD45, H2BC26, TRPV6, FKBP7, EPHA7, RAB26, LDLRAD4, SCNN1D, SUSD2, TENM4, EGR3, CFAP161, ELFN1, CTSH, IGFBP5, PRXL2A, C8G, APOBEC3G, FOXH1, IFFO1, ATP6V1B1, AMY2B, SPARC, ATP6V1C2, FAM228A, ALDOB, FAM25C, GPM6B, TNFRSF10C, IGFBPL1, TMEM145, PLB1, EGR4, TBX20, PCDHGA1, UBA7, CRH, RGS14, C9orf57, CRISPLD1, CABCOCO1, FXYD1, CHST4, C20orf141, TMPRSS2, EDN2, ESPN, TNFRSF8, SLA2, ADAMTS13, VSNL1, HEPH, DGCR6, FAM178B, IL36G, ABCA4, COL9A3, IL36R, BHLHE22, UPK2, GABBR2, CFAP73, GALM, CLEC2B, TMT1A, SLC1A6, DIO2, CGB3, ZNF736, WIPF3, KLK8, C9orf43, TSACC, CGB5, BST2, IFI44L, LMOD3, MMP12, CYP4F8, EFR3B, CHRD, ANKK1, KLHDC7A, IL2RG, TEX22, LUZP2, GJA5, PCDHA1, OSCAR, HOXD9, PNPLA7, HMOX1, H3C12, TCN2, LHFPL1, SERPINF1, MSMB, LOC728392, OGDHL, CT45A3, OPRM1, BCAS1, DNAI7, CALML5, VAX1, DNAH7, IFITM2, C1QTNF2, ACKR3, ADAMTS16, TNNI2, CCR1, TEX38, CXCL8, ACSM1, COL16A1, FGR, TXNIP, LY75, NUPR1, DNAAF1, RAB37, PHYHIPL, RDH12, TEDDM1, CD27, CTSS, ATP13A5, GPR55, SYT11, TRAPPC3L, GBP2, GUCY1A2, FXYD6, SAP25, RIPOR3, SNTB1, SERPINA3, CRAT, DRC3, ZG16, CCER2, ABHD1, MDH1B, SYT8, CAPNS2, TMEM239, AKR7A3, KCNH7, KANK4, LRRN4CL, CATSPERD, HTRA3, KLHDC7B, P2RX2, SGPP2, KCND2, DAND5, CACNB4, HOXD11, DUSP2, SLC15A3, LRRIQ1, CTNNA2, CPVL, COL15A1, H2BC11, DRC5, PDZD2, NUDT17, IL33, H2AC4, EXTL1, SUGCT, SERPINB13, SLC16A8, SNAP25, EDIL3, GPR20, WNT6, SYCE2, TCIM, STPG3, DRC12, SOX21, SLC7A8, MSI1, SV2C, GPR132, CYLC1, RTBDN, GABRP, IFNB1, PEG10, SLC40A1, OR7A5, TBX4, LRRC2, PALM, MMP23B, TPH1, PLA2G2F, ACTA2, RXFP4, ASIC4, GHDC, SQSTM1, STRA6, INHA, PPP1R27, GPR157, MYO1A, NID1, IGFBP2, MST1, NR2F1, PLIN2, SALL4, LAPTM5, COL27A1, GABRD, IL17C, IFITM1, SCHIP1, UPB1, PADI1, PLGLB2, SPINK2, NIPSNAP3B, EPPIN
